Source: Rummagene, which extracts columns of genes from supplementary tables. Genes are given as human symbols even where the study used another organism, and not in the table's order.

Genes (6): GPANK1 PRB3 BAG6 C6orf47 MSH5 CLIC1
Column: IJD2022-8155971.nxml--Group_no
Caption: homogeneous and uniform mixture. Finally, 6 test groups and a control group were prepared (**Table 1**)  Classification of test and control groups based on the type and percentage of nanoparticles added to the composition of SR Triplex® cold powderG1G2G3G4G5G6G7

Paper: PMC9303498
